Source: Rummagene, which extracts columns of genes from supplementary tables. Genes are given as human symbols even where the study used another organism, and not in the table's order.

Genes (82): ADA ADCY1 ADCY2 ADCY3 ADCY5 ADCY9 ADSL ADSS1 ADSS2 AK1 AK2 AKR1B1 ALAD ALDH1L1 ALDH1L2 ALDH2 AMT APRT BLVRA CANT1 CES1 CES2 CYP3A5 CYP3A7 DCXR DGUOK EARS2 ENPP1 ENTPD2 ENTPD3 ENTPD5 ENTPD6 EPRS1 FHIT FTCD FTH1 GART GMPS GUCY1A1 GUSB HMBS IMPDH2 ITPA MTHFD2 MTHFD2L NME1 NME2 NPR2 NT5C NT5C1A NT5E NUDT5 NUDT9 PAICS PAPSS1 PDE1B PDE2A PDE3B PDE4A PDE4D PDE6A PGM1 PKM POLD4 POLR1A POLR1B POLR1E POLR1H POLR2D POLR2H POLR2J2 POLR3GL PPAT PPOX PRPS1 SHMT2 TK1 UCK2 UGDH UGP2 UGT2B11 UMPS
Column: srep13192-s1.xls-Table_S4-Unnamed_2
Caption: Supplementary Information

Genes (174): AADAT AANAT ACAT1 ACAT2 ADCY2 ADCY9 ADK ADSL ADSS1 ADSS2 AGXT AK1 ALAS2 ALDH18A1 ALDH1A3 ALDH1B1 ALDH2 ALDH3A2 ALDH3B1 ALDH7A1 ALDH9A1 ALLC ALOX15 ALOX15B ALOX5 AMPD3 AMT AOC2 AOC3 AOX1 ARG1 ARG2 ASPA ATIC CAT CBR1 CDA CES1 CKMT2 COMT CPS1 CTH CYP11A1 CYP11B1 CYP1A1 CYP1A2 CYP2B6 CYP2U1 CYP4A11 CYP7B1 DGUOK DLD DMGDH DPYD ECHS1 EHHADH ENPP3 ENTPD1 ENTPD2 ENTPD4 ENTPD5 ENTPD8 EPHX2 FTCD GAMT GATM GCAT GGT6 GLS2 GLUD2 GMPR GMPR2 GOT2 GPX1 GPX2 GPX7 GUCY1A1 GUCY1B1 HADH HADHA HDC HNMT HPGDS HPRT1 HSD11B1 HSD11B2 HSD17B1 HSD17B12 HSD17B2 HSD17B6 HSD3B1 IDO1 IMPDH2 ITPA KYAT1 KYAT3 LAP3 LCMT2 LTA4H MAOB NAT1 NME3 NME5 NME7 NOS3 NT5C1A NT5C2 NT5E NT5M NUDT2 NUDT5 NUDT9 OAT ODC1 P4HA1 P4HA2 PAPSS1 PDE1A PDE1B PDE4B PDE4C PDE5A PDE6A PDE6D PDE7A PDE8A PDE8B PGM1 PGM2 PIPOX PKM PLA2G12A PLA2G12B PLA2G2D PLA2G4A PLA2G6 PNP POLD1 POLD3 POLD4 POLE POLE3 POLR1B POLR1C POLR2B POLR2C POLR2F POLR2H POLR2J POLR2J2 POLR3A POLR3B POLR3F POLR3GL PRIM2 PRODH PTGES2 PTGIS PTGS2 PYCR3 RRM2B SARDH SAT1 SHMT2 SMS SRD5A2 SRR TK1 TK2 TPMT TYMP UCK1 UCK2 UGT2B15
Column: srep13192-s1.xls-Table_S5-Unnamed_2
Caption: Supplementary Information

Paper: PMC4541321
